Paper: PMC3233564
Source: Rummagene, which extracts columns of genes from supplementary tables. Genes are given as human symbols even where the study used another organism, and not in the table's order.

Column: 1471-2164-12-574-S1.XLS-Sheet1-Homo_sapiens
Caption: for reference in this study was identified in the GeneCards database [34] (Additional File **1**)  Additional file 1MAPKs used in this study. H. sapiens, D. melanogaster, C. elegans and C. intestinalis are listed by common names and by accession number. An. gambiae MAPKs are listed by Vectorbase AGAP numbers as well as by NCBI accession numbers and common names. Dashes indicate the absence of identified orthologs. N/A for An. gambiae MAP3K7 indicates no available NCBI accession number  Click here for file
Genes (42): MAPK13, MAPK1, MAPK9, MAPK4, MAP2K3, MAPK11, MAPK14, MAP3K9, MAP3K10, MAP3K4, MAP3K7, MAPK8, MAPK7, MAP3K1, MAP3K13, MAP4K2, MAP2K6, MAP4K1, MAP3K5, MAP3K12, MAP4K5, MAP2K7, MAPK6, MAP3K8, MAPK15, MAPK10, MOS, MAP2K4, MAP4K3, MAP3K2, MAPK3, MAP3K14, MAP2K2, MAP3K15, ARAF, MAP2K1, MAP3K3, MAP3K11, MAPK12, MAP2K5, MAP3K6, MAP4K4

Column: 1471-2164-12-574.pdf-5-Unnamed_0
Genes (5): TRAF6, CASP3, GRB2, TRAF2, RAC1

Column: 1471-2164-12-574.pdf-5-Unnamed_3
Genes (6): MAP3K14, MAP3K4, MAP3K1, MAP3K8, MAP3K10, MAP3K2
